Gene lists read by software from the paper's tables and supplementary files (Rummagene). Names were converted to human gene symbols, whatever the organism studied; row order is not kept.

Genes (7): ATP5PF F2 F5 F9 F8 F3 F7
Column: polymers-14-02491.nxml--Sample; polymers-14-02491.nxml--Formulation_Code
Caption: achieve comparatively higher flowability as depicted from their lower Carr’s index and Hausner’s ratio (**Table 3**)  Drug content, density and flow characteristics of the spray-dried microparticlesF1F2F3F4F5F6F7F8F9

Paper: PMC9230634
